Paper: PMC5395094
Source: Rummagene, which extracts columns of genes from supplementary tables. Genes are given as human symbols even where the study used another organism, and not in the table's order.

Column: v1.xml-Table_2-Nearest_Gene; v1.xml-Table_3-Nearest_Gene
Genes (9): PRRX1, ZFHX3, KCNN3, PITX2, HCN4, SYNPO2L, SYNE2, AOPEP, CAV1
